Source: Rummagene, which extracts columns of genes from supplementary tables. Genes are given as human symbols even where the study used another organism, and not in the table's order.

Genes (17): CCL2 CCL27 CCL5 CCL7 CSF1 CXCL1 CXCL10 CXCL9 HGF IL18 IL1RN IL6 IL7 KITLG MIF TNFSF10 VEGFA
Column: Table_1.xlsx-Table_S1-Supplementary_Table_1_cis-pQTL_instruments_for_cytokines; Table_1.xlsx-Table_S3-Supplementary_Table_3_MR_results_based_on_the_cis-pQTL_instruments; Table_1.xlsx-Table_S7-Supplementary_Table_7_Power_to_detect_an_odds_ratio_of_1_2_0_83_in_the_cis-pQTL_analyses
Caption: on the characteristics of the QTLs used as IVs can be found in the **Supplementary Tables 1, 2**  Click here for additional data file

Genes (13): CCL2 CCL27 CCL7 CSF1 CXCL1 CXCL10 HGF IL18 IL1RN KITLG MIF TNFSF10 VEGFA
Column: Table_1.xlsx-Table_S5-Supplementary_Table_5_Results_of_heterogeneity_and_horizontal_pleiotropy_tests_based_on_the_cis-pQTL_instruments
Caption: on the characteristics of the QTLs used as IVs can be found in the **Supplementary Tables 1, 2**  Click here for additional data file

Genes (12): CCL2 CCL27 CCL7 CSF1 CXCL1 CXCL10 HGF IL18 IL1RN IL6 IL7 MIF
Column: fimmu-14-1175421.pdf-3-Unnamed_0

Genes (22): CCL11 CCL2 CCL27 CCL7 CSF1 CXCL1 CXCL10 CXCL8 FGF2 HGF IL12A IL12B IL16 IL18 IL1A IL1RN IL2RA IL6 IL7 MIF NGF SERPINE1
Column: fimmu-14-1175421.pdf-3-Unnamed_1

Genes (14): CCL3 CCL4 CCL5 CLEC11A CXCL9 ICAM1 KITLG LTA PDGFB SELE TNF TNFSF10 VCAM1 VEGFA
Column: fimmu-14-1175421.pdf-4-Unnamed_1

Genes (36): CCL11 CCL2 CCL27 CCL3 CCL4 CCL5 CCL7 CLEC11A CSF1 CXCL1 CXCL10 CXCL8 CXCL9 FGF2 HGF ICAM1 IL12A IL12B IL16 IL18 IL1A IL1RN IL2RA IL6 IL7 KITLG LTA MIF NGF PDGFB SELE SERPINE1 TNF TNFSF10 VCAM1 VEGFA
Column: fimmu-14-1175421.nxml--Unnamed_1
Caption: To unravel the causal effect of all analyzable cytokines (shown in **Table 2**)  Instruments for each studied cytokine in the cis-pQTL and cis-eQTL analysesGeneSERPINE1NGFCCL27CCL11FGF2CXCL1HGFIL16IL18IL1AIL1RNIL2RAIL6IL7CXCL8IL12AIL12BCXCL10CCL2CCL7CSF1MIFCXCL9CCL3CCL4PDGFBCCL5KITLGCLEC11ASELEICAM1VCAM1TNFLTATNFSF10VEGFA

Paper: PMC10247976
